Paper: PMC7070086
Gene lists read by software from the paper's tables and supplementary files (Rummagene). Names were converted to human gene symbols, whatever the organism studied; row order is not kept.

Column: 41467_2020_15114_MOESM5_ESM.csv--Gene
Caption: the effect of nanotopographies on cell function (see Supplementary Fig. 5 and Supplementary Data **2**)  Supplementary Data 2
Genes (14): SOX9, SP7, BGLAP, ACAN, ELN, TGFB1I1, SPP1, MYH7, MYOG, COL10A1, RUNX2, COL3A1, MYOD1, COL2A1
